Paper: PMC11101360
Source: Rummagene, which extracts columns of genes from supplementary tables. Genes are given as human symbols even where the study used another organism, and not in the table's order.

Column: 10549_2024_Article_7300.nxml-Table_2-Gene
Genes (6): ATM, BARD1, BRCA1, BRCA2, CHEK2, TP53

Column: 10549_2024_7300_MOESM1_ESM.pdf-0-Unnamed_0
Genes (5): ATM, BRCA1, BRCA2, CHEK2, PALB2
